Gene lists read by software from the paper's tables and supplementary files (Rummagene). Names were converted to human gene symbols, whatever the organism studied; row order is not kept.

Genes (6): GCK HK1 HK2 HK3 HKDC1 PCNA
Column: 41598_2023_Article_33924.nxml--Gene
Caption: RNA was extracted from **1**  Primer sequences utilized for quantitative PCRHKDC1HK1HK2HK3GCKPCNAß-actin*

Paper: PMC10192376
